Paper: PMC12637384
Source: Rummagene, which extracts columns of genes from supplementary tables. Genes are given as human symbols even where the study used another organism, and not in the table's order.

Column: mmc1.docx-1-Gene_symbol
Genes (13): TIMP1, CCL2, CALD1, ACTA2, CCN1, COL1A1, SERPINE1, CD40, SEMA3B, HPRT1, GAPDH, TGFB1, ANKRD1

Column: mmc2.xlsx-Supplementary_Table_S3-Unnamed_0; mmc2.xlsx-Supplementary_Table_S3-Unnamed_8; mmc2.xlsx-Supplementary_Table_S3-Unnamed_16
Genes (899): TSLIG3B, TBC1D23, MVK, RNPEPL1, KRT34, ADAMTS1, MSRB3, DHX33, GLIPR1, ZNF446, MAPK8, PLOD2, SOX12, TGM2, TNFAIP3, RGMB, CDH2, NEXN, FERMT2, ATP2A3, PGGHG, UCP2, SLC10A3, MARCHF4, HSD17B7, PAWR, RELB, HSPA4, SPHK1, OGFRL1, DGCR6L, BBLN, MKI67, BMP1, EFEMP1, DDX6, TNC, NAA80, TRIO, CDK2AP2, TGFBI, AGPS, RFLNB, HS3ST3A1, PPP2R3A, ERCC2, INPP5A, SLFN12, IL11, IPO7, PSMD1, RAB26, EPHB1, HCFC1R1, GTPBP4, RNF215, CYB561A3, SQLE, ZNF580, MYL9, SEMA7A, MOB1B, NFKBIL1, LIMA1, KCNAB2, RO60, UTP15, CTDSP1, VAT1, TNFRSF9, CCND1, CCNT1, PTMS, DDX21, TSC22D3, FXYD6, POTEI, RTL5, SPSB2, COL4A6, TMX3, INHBB, RHPN1, BAHCC1, AKAP12, TMEM219, PHLDB2, SPHK2, CD70, FSTL1, CSRP1, EPHB4, CAP1, G6PD, ANKRD13A, TP53I13, SLC24A3, HRH1, P4HA2, VPS9D1, UCK2, DHX15, MYOF, SKIL, PEAK1, VAV2, SNAPC1, CRISPLD2, CHST1, VCL, ACSL4, EPS8L2, ROBO3, CYP51A1, CLCN6, UHMK1, ANKLE2, DLC1, GOLT1B, DDX3X, SLC43A2, HBEGF, TAF1D, SLC39A10, RARS1, DNAH5, NUAK2, RBMS3, GPR153, ASIC1, SYNC, ARRDC1, ITGB1, CRY1, ZSWIM4, RAB1B, ZNF217, MXD3, PDE2A, ACTR3, THSD4, ABLIM3, HMGCS1, TMEM154, C1QTNF1, TNFRSF12A, TPM4, ACTN3, CAPN5, ACTN1, RALGDS, APOL2, CPTP, GRK5, MAP2K3, POLR3G, SRGN, ABCA1, AHRR, ABCE1, SLC2A1, LAYN, NINJ1, CCN2, SLC7A1, CALU, HES6, LMOD1, TWF1, SAMD4A, TARS1, STX1A, KRT81, SPOCD1, P2RX6, PABPC1, CACNG4, RAB3B, SHISAL1, MICAL2, MOB3B, CORO2B, ETS2, ANXA11, ZNF362, SPTB, KCNQ5, CORO1C, SLC26A11, PTPN22, TMEM123, SEZ6L2, VTN, NICN1, ACSS2, MYOCD, CRIP2, JOSD2, GREM1, NABP1, TWSG1, SLCO4C1, BMAL2, RBMS2, MICALL2, BCAT1, PRUNE2, CACNB3, SIX5, GFRA1, CALHM2, FASN, GGT7, ABCA7, TPM1, NUFIP2, ABI3BP, CCDC80, PDGFA, SLC12A8, CUEDC2, RUSF1, HSPA12A, OXTR, PHF1, SERPING1, C1QL1, SUB1, SLC4A7, SIPA1, CCN3, GBP2, LMNA, RHBDF1, CAB39, SSH3, SPOCK1, CTSF, KANTR, ZNF469, IRF3, CCDC47, MPRIP, MTSS1, GALT, MAPK7, RPP25, PPP1R3C, YIPF2, FDPS, MACROD1, NRIP1, CC2D1A, ENC1, WDR89, IL17RC, OSBPL8, SIRT6, IL6ST, MXD4, TNFAIP2, BBC3, UBALD2, TNFSF15, FLOT2, NOC3L, ELL2, VPS28, CLDN12, CDKN2A, ZNF385A, DUSP14, CFLAR, GPR87, LGALS3BP, GNG12, HPCAL1, ETV6, CHORDC1, CD99, RARG, KLF10, CDH11, IPO5, AMD1, TAGLN, EIF2S1, LARP4, TNS1, CRAT, NUCB1, BEX1, IRS2, CLIP2, MARCKSL1, LIMS2, LTBR, BORCS6, LRPPRC, DDAH2, PANX1, LPIN1, NR1H2, TP53I3, PAQR4, TKFC, CMBL, ANKRD28, ELOVL2, PCNX4, LMF2, NRG2, SLC25A23, GALNT18, FST, HMGB1, LUZP1, C1QL4, UFM1, LACTB, ICAM1, ATP2B4, ARAP2, BST2, CORO1B, NRXN3, PLS3, CD276, MVP, SH2D4A, BIRC3, GPSM3, SOD3, PRRT3, KIFC2, NDRG1, FAM117A, PCYT2, DNAJB4, CCDC92, CDKN2D, ACD, MSMO1, REEP2, FZD1, WDR3, CCDC81, UAP1, FGD6, AFAP1, AGO2, AKR7A2, INO80C, CCL2, OTUD4, MPST, EPHA5, UBL3, CLU, ZNF770, PDE1C, CD99L2, PITPNB, PLEKHG5, CYCS, CDC27, ADAT3, BTBD2, WDR36, SLC41A2, MYO1B, NAV3, HMGCR, SLC7A5, UBA6, PTPRF, ZNF281, TCEA2, GAA, NCOR2, RTKN, MYBL1, ZDHHC14, DOP1B, ADAM19, FOSB, JUP, SMURF2, CRIM1, MMP9, BCL3, DHCR7, IRAK2, KLF5, FKBP8, SBDS, POTEJ, SPDL1, COQ8B, PELI3, SMIM29, PGM3, TRIOBP, PDLIM5, ABCA3, ENDOV, SH3BP4, LIMS1, ZBED3, LOXL1, SNX21, GPR176, PODXL, TIMM21, PAK1IP1, ABTB1, HIVEP3, TSPO, SIX2, EPHX1, ETS1, ZSWIM6, SDK1, TM4SF1, AKT3, MET, COL5A1, PARP10, ITGB4, TACC2, FCHSD1, GRIN2A, EDN1, FOXD1, PLXNB2, SIPA1L3, ORAI3, TMEM175, TM7SF2, PHC2, ANO4, CDH4, CNPY3, NRM, LIF, ADAM15, SMAD7, STARD10, TGFB1I1, TNPO1, TRAF1, WTIP, APOL6, MYO1E, CAMK1D, PANX2, ITGA11, ATOSB, CA11, OBSL1, IL7R, SAMD14, ITGA5, AMOTL2, SH3RF2, TIMP3, ERG28, MAPK6, LY6E, PXDN, NARS1, ANLN, CALD1, NAA15, CERCAM, DMTN, ABLIM1, SSR3, MAMLD1, STARD4, FGF5, AIDA, LPP, ARHGAP29, UGCG, PCOLCE, DNM1L, MTMR10, RNF187, WDR4, ITGB8, DYNC2I2, PAMR1, NRSN2, CSNK1E, BOK, FAM91A1, OAF, FANCG, SEMA3B, CSDE1, SMARCD2, GPRC5B, RNF150, RANBP6, PPP1R13L, WNT5A, GLMP, CCL5, PCDH18, RAC3, MEN1, VPS51, SYNGR3, HAUS5, NPPB, PALLD, ZNF692, MYADM, IER3, PPM1K, SLC25A29, STK24, SGSH, HOOK2, BTBD3, IL4R, ITGA7, TST, GRAMD2B, SYNE1, DGAT1, ATG4D, FAIM2, PDE4DIP, LPAR1, NFATC2, VAMP2, S100A6, ZER1, NGEF, ASPM, TNS2, SELENOF, MTMR11, DBN1, ALPK2, LASP1, RRAS, TESK1, ACAT2, SCARA3, CD274, FLNC, LLGL2, SERPINE1, AGFG2, NFKBIZ, ERBIN, LCP1, VMP1, NFKB1, NEK7, ADRA2A, MTHFD1L, NTNG2, DDX1, PGM2, CCT2, FBLIM1, VEGFC, PBXIP1, MTCL1, LOX, UGDH, NAV2, COL8A1, C1orf52, PRR7, GNAI2, ZNF213, GSN, ZBTB38, TUBA1A, HIVEP2, MKNK2, DUSP15, HTRA1, WDR43, TRAPPC10, OS9, HMMR, PLD3, TJP2, TFPI2, RGS4, GNL3L, NLRC5, F2R, MAP3K7CL, MARCHF3, TCN2, RAI14, COL4A2, F3, SCD, GPC1, USO1, PLXNB1, IL27RA, FCGRT, ADGRG6, XYLT1, COL5A2, GSTM4, ATXN1, ELOVL6, ZNF146, NRAS, GCAT, TBXA2R, THEM6, MELTF, NOL10, CAVIN1, FAM3A, ANKRD30B, ABL2, ARHGAP31, SDC3, PIDD1, WNT5B, GFM1, COMTD1, DAPK3, CPA4, AHI1, PLXNB3, FHL2, IARS1, AJAP1, ADM, SLC39A14, NDUFS7, MYO7A, FAM89B, PC, SPEG, TLX2, DLG1, CSPG4, SC5D, H1-10, RBM7, CCDC117, ADAMTS12, MYH9, LARS1, TMT1A, CNN2, HMGA1, SOCS4, RTN4R, PCED1A, SLC25A1, CYB5R3, TNFSF4, NRBP2, OSBPL7, RETREG2, SERPINE2, TNFRSF10B, B4GAT1, PCDH7, SMAD3, SLC2A14, TWIST1, FRMD6, ANKRD1, SEL1L3, TSC22D4, CDKN1A, CEP131, HEBP2, SOD2, SIGIRR, MEIS3, PRKDC, ZC3H12A, DCDC2, GAL3ST4, INSYN2B, FUZ, IDI1, SDC4, MTHFR, NAMPT, ZYX, S1PR3, PLK2, SACS, FGF2, ZFHX3, LIPG, ARSA, HSP90AA1, MDK, DDR1, ACTN4, UBXN11, THBS1, BACH1, SCG2, BRIP1, PMEPA1, BCL7C, ACTA2, TSC22D1, GHDC, SHISA4, ZNF358, LDLR, PFKP, TRAPPC9, UBTD1, SEPTIN11, G3BP1, SEH1L, CLIC4, IGF1R, RBPJ, EPN1, SLC20A2, XRCC1, PDCD1LG2, MYL12A, WLS, PTPRE, MATCAP1, FGFR1OP2, RHBDD2, TFB1M, TRPC4, CD2AP, MMAB, PTPRB, TEAD1, SPSB3, ADGRE5, ROGDI, CAVIN3, MTRR, MAPRE3, WDFY1, MFGE8, NEDD9, ENAH, ARK2N, ESM1, ABHD5, PTPN18, TGFB2, AOX1, CDKN2B, SGK1, SELENOI, BHLHE40, MLST8, GLS, NCEH1, EHD1, CNIH3, NNMT, APOBEC3C, AP1G2, MYL12B, ZDHHC12, ANXA5, DOT1L, CCBE1, RALA, PLCD3, MPZL1, BMPER, SYNCRIP, MYC, TMEM97, FNDC3A, CCN1, LMTK3, SPPL2B, ITPR2, CDC42EP4, CALM2, BAZ1A, TSC22D2, CCL7, UTP20, CTSC, FDXR, CEMIP, CANX, RAP1GAP2, HECTD3, NUDT14, FOSL2, CORO6, NEGR1, PSAP, HS1BP3, VASP, LSS, HID1, TSEN34, IGFBP7, EPG5, DACT1, ZNF354C, APBB2, TRIM56, TRPV2, NSDHL, BIRC2, ATP8B1, MFHAS1, DSEL, DYRK3, EGFR, SEC14L1, DNAAF3, EIF3J, FDFT1, VGLL3, ITGAV, BDH1, ENO2, HEATR1, KLF4, PVR, AAAS, PCSK9, DDAH1, GPAM, ACAP3, CST3, FGF1, ACTG1, NAP1L1, PRICKLE4, METTL27, NRP2, BMERB1, INHBA, ALCAM, DOCK10, HEG1, ECM1, MVB12A, SEC14L2, EGF, COL4A5, MOSPD1, FN1, LTV1, PCYOX1L, ADGRB2, RIPOR2, NCKIPSD, RAB8B, NUP37, PDGFB, APLP1, CTSD, IQSEC2, MAPK3, WWC1, SFRP1, GBP1, PTPN11, CDK6, EPOR, TBC1D12, NUDCD1, PTAR1, COL4A1, TSPAN15, FAT3, COL7A1, CDKN2C, NRP1, REEP6, VEGFA, MVD, ALDOC, FOXRED2, GLI1, HERC4, LPIN3, ADAMTS6

Column: mmc2.xlsx-Supplementary_Table_S4-Converted-_Fibrogenic_program
Genes (162): FJX1, CCL7, FHL2, EMP1, PLAT, LMOD1, CTPS1, COL5A2, NR4A2, SCARA3, USP2, SNTA1, COL15A1, COL12A1, FOSL1, PAGR1, SERPINA3, MICAL2, KDELR3, PLA1A, ENTPD7, TGFB3, VCAN, SHC4, TUBB6, SRM, HAS1, PHLDB2, DCLK1, ROR1, TAGLN, PLAUR, GPR39, TRPC6, KIF26B, MMP3, TMEM119, TNC, TNFRSF10B, FKBP10, CCN2, EDN1, ADAMTS4, TNFAIP6, ASIC3, JPH2, CH25H, TNFRSF10C, NREP, FBLN2, LOXL2, TPM2, PLOD2, FGF23, CRLF1, S100A6, AXL, PPP1R13L, COL4A1, CREB3L1, STEAP1B, C1QTNF6, EREG, TENT5B, TNFRSF10D, ILDR2, ACTA2, AOC1, FOXC2, NPW, RIN1, PIM1, DMP1, CNN1, SLIT3, PALLD, COL1A2, SPECC1, TNFAIP2, CKAP4, AK1, PLAU, ADAMTS12, SEC61A1, ZNF469, CHSY3, MYH10, IL11, FSTL1, ADAM12, CLBA1, FKBP11, SLC7A6, HSPB7, CDH3, PTGS2, PSAT1, CAV3, THBS1, HK2, RAB15, NIBAN2, UCK2, STEAP1, LMCD1, CHST11, DYSF, MTUS2, ADORA2B, BDNF, TIMP1, FBLIM1, LRRC59, SPHK1, ACTN1, LGALS1, ADAM8, C1orf198, FSTL3, ALPL, ADARB1, HAS2, FOLR1, ANGPTL4, MMP12, GPRC5B, CCN3, MEGF11, LOX, CKB, SDC4, CXCL14, LPIN3, FLNC, RPP25, TPM1, NIPAL4, NFIL3, CTHRC1, COL1A1, TUBB2A, ITGA5, GFPT2, RASL11B, ARHGAP1, SMARCD3, GPR176, PTCHD4, LY6D, ARSI, MTHFD2, ANKRD34A, MMP19, GPBAR1, ANKRD1, INAVA, HS6ST2, BDKRB2, BCAT1, FRZB, TNFRSF9, BMPER

Column: mmc2.xlsx-Supplementary_Table_S4-Converted-_Initiatory_program
Genes (71): LRRC59, NUPR1, TUBA1C, MMP3, GFPT2, EREG, ZNF469, CCL7, NOP16, TIMM10, HMGA2, UCK2, LPIN3, CHST11, RELT, SLCO4A1, MTHFD1L, PI15, PLAU, TRMT61A, IL17RA, FOXC2, CTPS1, BLTP3B, CCN2, SLC35E4, FKBP11, PUS1, BIN3, NIBAN2, TUBB6, CD44, ANKRD1, STX3, TPM4, SLC2A1, STEAP1B, SPHK1, HMOX1, IL11, FMO2, BDNF, TES, TNC, ACTN1, RIN1, BCAT1, ASNS, VCAN, PSAT1, ENTPD7, FHL2, TNFAIP6, GPATCH4, LIF, SLC7A5, BDKRB2, OLR1, GPR39, CDKN1A, FJX1, PLAUR, F3, GAR1, STEAP1, AKAP12, MTHFD2, B4GALT5, THBS1, CH25H, MICAL2
